Paper: PMC7314806 (part 2 of 2)
Source: Rummagene, which extracts columns of genes from supplementary tables. Genes are given as human symbols even where the study used another organism, and not in the table's order.

Column: 41467_2020_16978_MOESM6_ESM.xlsx-IMAC-Protein_Name
Caption: were down-regulated in Tsc1/S6k1-deficient cells and contained an AGC-motif (Fig. 6a, b, Supplementary Table **4**)  Supplementary Table 4
Genes (301): PI4K2A, PRPF40A, TPD52, SPNS2, LIG1, CC2D1A, RABGAP1, CAPRIN1, GIGYF2, ACOT1, MACF1, PSEN1, PSMF1, LRCH3, NDRG3, FAM110C, DOCK5, CDCA7L, MEF2D, DPY19L1, RAD51AP1, NEK9, RRBP1, YBX1, CEP131, KIF15, SH3BP1, GPR39, DAB2, NIBAN2, METTL3, WDR3, ARL14EP, PDLIM7, HMGN5, TAF6, RRM2, SOS1, CNOT12, FKBPL, EIF4B, ZC3H11A, HSP90B1, PTPN14, SOWAHB, ZDHHC5, DDX24, SHROOM2, UNC45A, SYNJ1, ATL2, NUCLEOLIN, CHAMP1, NMNAT1, CDS1, FOXN3, AGPS, SYNPO, PSMA2, FHOD1, TULP3, GAS2L1, DNAJC2, AMOT, MST1, MSH6, AHCTF1, TANC1, C1orf198, WDR4, PSMA5, EIF2AK2, ITPKC, ZNRF2, PEAK1, STUB1, GIT2, PRR15, DMXL1, FLNC, RIPOR1, SLC5A3, KHSRP, TPT1, BUB1, PTPN21, MAVS, PLPP6, MAP1B, PLEKHM1, GTSE1, RIC1, MAPKAPK2, RABL6, RB1CC1, SLC12A2, RRP1B, SH3BP5L, TMEM131, PPP4R3A, C6orf132, GCLM, SF3B1, RAP1GAP2, RBSN, RANBP3, SVIL, RALBP1, DOCK11, BRD2, TBC1D10A, ROCK2, ABCC1, TUT1, VEPH1, NRBP1, HSP90AB1, NIBAN1, HEXIM1, MICALL2, MARCKS, MAP3K20, SH2D5, DCAF5, MTA1, TPRN, EIF3A, ELFN1, GCH1, TRAPPC14, TDP1, MAP4K4, PHLPP2, PLEKHG3, HOOK3, KNL1, MYBBP1A, BCCIP, DPYSL2, ANK3, LUZP1, SMARCAD1, MYLK, CCDC85C, DNAJA2, HIRIP3, ARHGAP5, TRIM56, STRN, EPS15L1, KCTD15, IRS2, NCOA6, CDT1, ZFP36L2, IGF2R, TBC1D15, CD2AP, FLNA, PPIG, LRRC47, DYNC1LI1, CHD1, ASH1L, CSTF2T, GPHN, SH3BP4, POM121, BAG3, ZDHHC8, NPM1, RBM7, NOPCHAP1, GGA2, RSL1D1, CLK1, RASL12, BAD, PRKCA, BUB1B, RERE, SMG8, PNN, LARP4, IRF9, HTATSF1, NCAPH, CDCA3, RNF40, SRSF2, STON2, TRIM25, SIPA1, MDC1, ZGPAT, ARFGAP2, GLE1, BRD7, USP36, CDKN2AIP, FAM193A, PLCB3, FHDC1, SAMHD1, SMCHD1, RACK1, TAB3, RLIM, NUP188, KAT6A, PDAP1, TBC1D12, ZZZ3, GCK, NCOA3, CSNK2A1, TPD52L2, SPAST, EEF2K, PPP6R2, BAZ1A, IER3, ZNF106, ARHGAP27, AGAP1, DAXX, PBK, GTF2F1, IRS1, GIT1, TRIR, GPRC5A, IGHMBP2, ZNF516, TAF9, ZNF609, SCEL, CMTR1, ARFGEF2, TCOF1, PGM5, AVEN, LRRC41, NACA, NUSAP1, MTMR2, LAD1, TGM1, PROSER2, TEX2, SND1, FAM110A, POLR1F, GIGYF1, PRRC2A, NMT2, IRF2BP2, SRGAP2, OSBPL11, BAG6, PARVA, SH3D19, SLC43A2, BAIAP2L2, CASP12, RHPN2, PSRC1, EML3, EGFR, TBC1D17, RRP15, ZFHX3, TAF3, EPB41, UBXN1, NHERF1, PTPN13, L3MBTL2, MISP, BIRC2, SCARF2, PHLDB2, TBC1D2B, BAIAP2L1, DCAF6, SRPK2, RIPK1, GGA3, JMJD6, SRF, BRF1, TNFAIP3, CBX6, GPSM2, ITPR3, SEC22B, HECTD1, TUBB, FOXK1, RBPMS, BLM
